Paper: PMC6769295
Gene lists read by software from the paper's tables and supplementary files (Rummagene). Names were converted to human gene symbols, whatever the organism studied; row order is not kept.

Column: rsob190156supp4.xlsx-sgRNA_sequences-Supplementary_Table_3
Caption: Supplementary Table 3
Genes (19): APEX2, CABIN1, CHTF8, CIP2A, DPH1, DSCC1, DTYMK, HAPSTR1, HIRA, HROB, NAE1, PKMYT1, POLE3, POLE4, PPP1R8, RFWD3, TOPBP1, TYMS, WEE1

Column: rsob190156supp2.xlsx-ATRi_common_hits-Supplementary_Table_1_ATRi_screens_analysis
Caption: Supplementary Table 1
Genes (117): AFF2, ANAPC15, ANKRD49, APEX1, APEX2, ATG9A, ATM, ATRIP, B3GNT9, BOD1L1, BRAP, BRCA2, BRD1, CABIN1, CBFB, CDK10, CFAP20, CHD4, CHTF8, CIP2A, CLSPN, COPS6, CXXC1, DCTD, DDIT4, DDX42, DHX9, DNTTIP1, DSCC1, DTYMK, EMSY, ERI1, FAAP100, FAAP24, FANCA, FANCB, FANCC, FANCE, FBXO42, GATAD1, H2AX, HAPSTR1, HDAC8, HELQ, HIRA, HROB, HUS1, KCTD13, KDM5A, KHDC1L, KPNA3, KPNA4, LCMT1, LEO1, LIG1, MAD2L2, MAP2K7, MCM8, MCM9, MCRS1, MDC1, MRTFB, NADK, NF2, NUDCD3, OGA, PALB2, PHF12, PKMYT1, POLE3, POLE4, PPP1R8, PPP4R3A, PUM1, RAD17, RAD51B, RAD9A, RECQL5, RFWD3, RHNO1, RNASEH2A, RNASEH2B, RNASEH2C, RNF168, RNF8, RTEL1, SETD2, SLC25A28, SLC25A37, SNRNP40, SNRPA, SP1, SRF, SRSF11, STIP1, STK11, TAF6L, TAX1BP1, THRAP3, TIAL1, TMEM208, TOPBP1, TRIP12, TRNAU1AP, TSC1, TSC2, UBA3, UBE2A, UBE2T, USF2, USP37, USP48, USP9X, WAC, WEE1, XRCC1, ZGRF1

Column: rsob190156supp5.xlsx-Primers_for_TIDE_analysis-Supplementary_Table_4
Caption: Supplementary Table 4
Genes (7): APEX2, CIP2A, DSCC1, HAPSTR1, POLE3, POLE4, RFWD3

Column: rsob190156supp3.xlsx-Hits_selected_for_validation-Supplementary_Table_2
Caption: Supplementary Table 2
Genes (18): APEX2, CABIN1, CHTF8, CIP2A, DPH1, DSCC1, DTYMK, HIRA, HROB, NAE1, PKMYT1, POLE3, POLE4, PPP1R8, RFWD3, TOPBP1, TYMS, WEE1
